Paper: PMC7248409
Source: Rummagene, which extracts columns of genes from supplementary tables. Genes are given as human symbols even where the study used another organism, and not in the table's order.

Column: fneur-11-00352.nxml--Variables
Caption: By LOO cross-validation, we got 28 formulas and 28 prediction scores listed in Supplementary **Table 2**  Statistics of ROC curvesPANELAPOBAPOC-ILBPVCAM1FBLN1FCN2
Genes (5): APOB, FBLN1, FCN2, LBP, VCAM1
